Paper: PMC12856289 (part 1 of 2)
Gene lists read by software from the paper's tables and supplementary files (Rummagene). Names were converted to human gene symbols, whatever the organism studied; row order is not kept.

Column: mmc2.csv--PD_UP
Genes (693): A2M, ACAP1, ACKR1, ACTA2, ADA, ADA2, ADAM12, ADAM28, ADAMDEC1, ADAMTS1, ADAMTS9, ADAMTSL4, ADGRA2, ADGRE2, ADGRF1, ADGRF5, ADGRL4, AIM2, AKAP12, AKNA, AKR1B1, ALDH1A3, ALDH1L2, ALOX15B, ALOX5, ALOX5AP, ALPK2, ALPL, AMPD1, ANKRD44, ANXA6, APBB1IP, APLNR, APOBEC3G, AQP9, ARHGAP15, ARHGAP25, ARHGAP45, ARHGAP9, ARHGDIB, ARHGEF2, ARID3A, ARMCX3, ARSA, ASS1, ATF5, ATP2A3, ATP8B2, BANK1, BCAT1, BCL2A1, BCL2L11, BEX5, BHLHE41, BIN2, BIRC3, BLM, BMF, BMP6, BTG2, BTK, BTN3A2, C11orf96, C16orf54, C1QA, C1QB, C1QC, C1S, C1orf115, C3, C4A, C5AR1, CALCRL, CALU, CARD8, CASP10, CBFA2T3, CCDC69, CCDC88A, CCL18, CCL19, CCL3, CCL5, CCN1, CCN2, CCN4, CCPG1, CCR1, CCR2, CCR7, CD14, CD163, CD177, CD180, CD19, CD2, CD200, CD27, CD300A, CD34, CD37, CD38, CD3D, CD48, CD52, CD53, CD69, CD74, CD79A, CD79B, CD93, CDC42EP3, CDH5, CDK14, CEACAM1, CEP128, CERCAM, CFB, CFH, CFHR2, CFI, CFL2, CHAC1, CHI3L2, CHN1, CHPF, CHST11, CHST12, CHST15, CHST2, CKAP2, CLCA4, CLDN10, CLEC1A, CLMP, CLPTM1L, CMTM7, COL15A1, COL4A1, COL4A2, COL4A3, COL4A4, COL6A2, CORO1A, COTL1, CPNE5, CR2, CREB3L2, CRELD2, CSF1R, CSF2RB, CSF3, CSF3R, CTH, CTHRC1, CTSH, CTSS, CTSZ, CXCL1, CXCL12, CXCL13, CXCL2, CXCL3, CXCL5, CXCL6, CXCL8, CXCR4, CYBA, CYBC1, CYFIP2, CYP11A1, CYP24A1, CYP4X1, CYSLTR1, CYTH4, CYTIP, DAB2, DAPK1, DCHS1, DDIT4, DDIT4L, DENND1C, DENND3, DENND5B, DEPP1, DERL3, DNAAF1, DNAJB9, DOCK2, DOCK8, DOK3, DUSP5, E2F5, EAF2, EBF1, ECM1, ECSCR, EDEM2, EGFL6, EGR1, ELMO1, ELOVL2, EMCN, EMP3, ENG, ENO2, ENPEP, ENPP2, ENTPD1, EPDR1, EPHA7, EPOR, ERLEC1, ERN1, ESAM, ETS1, EVI2A, EVI2B, F13A1, FABP4, FAM107B, FAM117A, FAM171A1, FAM20A, FAM20C, FBN1, FCER1G, FCGR2A, FCGR2B, FCGR2C, FCGR3A, FCGR3B, FCGRT, FCHSD2, FCMR, FCN1, FCRL3, FCRL5, FCRLA, FCRLB, FDCSP, FERMT3, FFAR2, FICD, FILIP1L, FKBP11, FLI1, FMNL1, FMO1, FMOD, FNDC1, FNDC3A, FNDC3B, FOLR2, FOS, FOSB, FPR1, FSTL1, FUCA1, FUT8, FXYD5, FYB1, G0S2, GABBR1, GALNT5, GANAB, GASK1B, GBGT1, GCA, GDF15, GIMAP1-GIMAP5, GIMAP2, GIMAP4, GJA5, GJC1, GLCCI1, GLDC, GMFG, GNG7, GNLY, GPR160, GPR183, GPR65, GPSM3, GPX7, GRAMD1A, GTSF1, GUCY1B1, GYPC, GZMB, GZMK, H1-10, HAS2, HBA1, HBB, HBD, HBG1, HCK, HCLS1, HDAC9, HEPH, HERPUD1, HID1, HLA-DMA, HLA-DOB, HLA-DQA1, HSD11B1, HSD17B11, HSH2D, HSP90B1, HSPA13, HYOU1, ICAM1, ICAM2, ICAM3, IFI30, IFNAR2, IGDCC4, IGF2, IGFBP4, IGFBP5, IGH, IGK, IGLL5, IKZF1, IKZF3, IL10RA, IL16, IL19, IL1A, IL1B, IL24, IL2RB, IL2RG, IL32, IL6, IL7R, INHBA, INPP4A, INPP5D, IRAG2, IRF4, IRF8, ISG20, ITGA4, ITGA5, ITGA7, ITGA8, ITGAL, ITGAM, ITGAX, ITGB2, ITM2C, JAK3, JAM2, JAML, JCHAIN, KCNA3, KCNE3, KCNJ8, KCNMB1, KCNN3, KCNN4, KDELR3, KDR, KIAA0040, KISS1R, KLF12, KLF2, KLHDC7B, KLHL6, KLRB1, KMO, KRT19, KRTCAP2, KYNU, LAMC2, LAPTM5, LAT2, LAX1, LBH, LBP, LCK, LCP1, LCP2, LDB2, LGALS1, LHX6, LILRB1, LOXL2, LPXN, LSP1, LURAP1L, LY9, LY96, LYN, LYVE1, LYZ, MARCKSL1, MAST1, MCTP1, MEF2B, MEF2C, MEI1, MERTK, MFNG, MGP, MICB, MLKL, MME, MMP1, MMP12, MMP13, MMP14, MMP2, MMP3, MMP7, MMP9, MNDA, MPEG1, MPPED2, MS4A1, MS4A4A, MUC4, MYDGF, MYL9, MYO1F, MYO1G, MZB1, NCEH1, NCF1, NCF2, NCF4, NCKAP1L, NCOR2, NEDD9, NES, NEU1, NICOL1, NID1, NID2, NLRC3, NMNAT2, NOL4L, NR4A1, NR4A2, NRCAM, NUP210, ODAM, ODAPH, OGN, OLFM1, OLFML2B, P2RX4, P2RY13, P2RY8, PAG1, PALM2AKAP2, PARM1, PCDH17, PCED1B, PDE4B, PDGFD, PDGFRB, PDIA4, PDK1, PDZRN4, PECAM1, PF4, PFKFB3, PGPEP1, PHLDA1, PI15, PIK3AP1, PIK3CG, PIK3R3, PIM2, PIP5K1B, PKHD1L1, PKIG, PLA1A, PLA2G2D, PLA2G4C, PLA2G7, PLAC8, PLAT, PLCG2, PLD3, PLEKHO1, PLPP5, PLVAP, PLXDC1, PLXNC1, PLXND1, PNOC, PPBP, PPM1M, PPP1R16B, PRDX4, PREX1, PRKCB, PRKCQ, PROK2, PTGDS, PTGS2, PTP4A3, PTPN22, PTPN7, PTPRC, PTPRCAP, PTPRJ, PXDN, QPRT, RAB26, RAB30, RABAC1, RAC2, RAI14, RAMP2, RAMP3, RARB, RARRES2, RASAL3, RASGRP3, RASSF2, RASSF4, RASSF6, RCSD1, RDH10, RFLNB, RGCC, RGS1, RGS18, RGS2, RGS3, RGS4, RGS5, RHOF, RHOH, RIPOR2, RIPOR3, RNASE1, RNASE6, RNASET2, RNF166, RRBP1, RUNX2, RUNX3, S1PR3, SAA1, SAA2-SAA4, SAMSN1, SASH3, SCAMP5, SDF2L1, SEC11C, SEC14L1, SEL1L, SEL1L3, SELE, SELENOM, SELL, SELP, SELPLG, SEMA6D, SEPTIN6, SERINC2, SERPINA1, SERPINB9, SERPINH1, SERPINI1, SFMBT2, SFRP2, SFRP4, SH2B3, SH2D3C, SH3KBP1, SHANK3, SIDT1, SIT1, SLA, SLAMF6, SLAMF7, SLC12A8, SLC13A5, SLC15A2, SLC17A9, SLC1A5, SLC25A45, SLC2A10, SLC2A14, SLC2A3, SLC38A10, SLC38A5, SLC39A7, SLC39A8, SLC7A11, SLC7A7, SLFN11, SMAP2, SMPDL3B, SOCS3, SPAG4, SRGN, SSR3, SSR4, ST3GAL1, ST6GAL1, ST6GALNAC4, ST8SIA4, STAB1, STAP1, STK17B, STRA6, SULF1, SYNE1, TAGAP, TAGLN, TAPBP, TAPBPL, TBC1D1, TBC1D10C, TBC1D9, TBXAS1, TCIM, TCIRG1, TDO2, TEK, TENT5C, TFPI, TGFB3, TGM2, THEMIS2, TIE1, TIMP1, TIMP4, TINAGL1, TLCD4, TLR10, TLR8, TLR9, TM4SF18, TMC8, TMEM140, TMEM156, TMEM176A, TMEM176B, TMEM263, TMEM273, TMPRSS2, TNFAIP6, TNFRSF17, TNFRSF1B, TNFSF13, TNFSF13B, TNS3, TP53INP1, TPM1, TPST2, TRAM2, TRIB1, TSC22D3, TSPAN11, TSPAN13, TSPAN18, TUSC3, TXNDC11, TXNDC15, UCP2, UGT2B17, VAV1, VCAM1, VCAN, VNN1, VNN2, VOPP1, VPS13C, VWF, WAS, WFDC1, WFS1, WIPF1, WNT2, XBP1, XCL1, XDH, ZBP1, ZBTB38, ZC3H12D, ZFAT, ZNF215, ZNF275, ZNRF3

Column: mmc2.csv--PD_positive
Genes (866): ABHD11, ACAP1, ACKR1, ACTA2, ADA, ADA2, ADAM12, ADAM28, ADAMDEC1, ADAMTS9, ADGRE2, ADGRF5, ADGRG1, ADGRL4, AEBP1, AHDC1, AIM2, AKAP12, AKAP19, AKAP6, AKNA, ALDH1L2, ALDH3A1, ALDH3B2, ALOX15B, ALOX5, ALOX5AP, ALPK2, AMPD1, ANKRD36, ANKRD44, ANPEP, ANXA6, APBB1IP, APLNR, APOBEC3G, APOC1, ARHGAP15, ARHGAP25, ARHGAP29, ARHGAP45, ARHGAP9, ARHGEF2, ARID3A, ARL9, ARMCX3, ASB12, ASNS, ASPHD2, ASS1, ATF5, ATM, ATP2A3, ATP6V1C2, ATP8A1, ATP8B2, BANK1, BASP1, BCAT1, BCL2A1, BCL2L11, BDKRB2, BEST1, BEX5, BHLHE41, BIN2, BIRC3, BMF, BMP6, BPIFA3, BRSK1, BSPRY, BTG2, BTK, BTN3A2, BTN3A3, BTNL8, C16orf54, C19orf33, C1QA, C1QB, C1QC, C1S, C1orf105, C3, C3AR1, C4A, C5AR1, CADM1, CALCRL, CALHM6, CALML3, CAMSAP3, CAPN3, CARD8, CASP10, CCDC69, CCDC88A, CCL18, CCL19, CCL5, CCL8, CCN1, CCN2, CCN4, CCPG1, CCR1, CCR2, CCR5, CCR7, CD14, CD163, CD180, CD19, CD2, CD200, CD207, CD247, CD27, CD300A, CD37, CD38, CD3D, CD48, CD52, CD53, CD69, CD79A, CD79B, CD86, CD8A, CD93, CDC42EP3, CDH11, CDH5, CDHR1, CDK14, CDK2AP2, CDR2, CEBPA, CEBPG, CELF2, CEP128, CEP164, CFB, CFH, CFI, CFL2, CHAC1, CHI3L2, CHN1, CHPF, CHST2, CIMAP1B, CKAP2, CKB, CKMT1A, CLDN10, CLEC1A, CLEC3B, CLIC2, CLMP, CLPTM1L, CMTM7, COL14A1, COL15A1, COL4A1, COL4A2, COL4A3, COL4A4, COL5A1, COL6A2, COPG1, CORO1A, COTL1, CPNE5, CPXM1, CR2, CREB3L2, CRELD2, CRIP1, CRIP2, CSF1R, CSF2RB, CSF3, CSGALNACT1, CST7, CTDSPL, CTH, CTSH, CTSS, CTSZ, CUX1, CXCL1, CXCL12, CXCL13, CXCL2, CXCL6, CXCL8, CXCR4, CYBA, CYBB, CYBC1, CYFIP2, CYP24A1, CYP4F22, CYSLTR1, CYTH4, CYTIP, DAB2, DACT2, DAPK1, DDIT4, DDIT4L, DDR2, DENND3, DENND5B, DENND6B, DEPP1, DERL3, DGKK, DHRS9, DIPK1A, DLC1, DLX3, DMKN, DNAAF1, DNAJB9, DNAJC1, DNAJC4, DNAJC5G, DOCK2, DOCK4, DOCK8, DOK3, DPP7, DTWD1, DUOX1, DUOXA1, DUSP5, E2F5, EAF2, EBF1, EDEM1, EDEM2, EFNA3, EGFL6, EGFR, EIF2AK3, ELMO1, ELMO3, ELOVL2, EMP3, ENAM, ENO2, ENPEP, ENPP2, ENPP4, EPDR1, EPHA3, EPHA8, EPHX3, EPOR, ERBB2, ERGIC1, ERLEC1, ERN1, EVI2A, EVI2B, EVL, EVPL, F13A1, FAM107B, FAM171A1, FAM186B, FAM20A, FAM20C, FAM50A, FAM78A, FAM78B, FAP, FAT2, FAT4, FBN1, FCER1G, FCGR2A, FCGR2B, FCGR2C, FCGR3A, FCGR3B, FCHSD2, FCN1, FCRL3, FCRL5, FCRLA, FCRLB, FERMT2, FERMT3, FGL2, FICD, FILIP1L, FKBP11, FKBP2, FLI1, FMNL1, FMO4, FMOD, FNDC1, FNDC3A, FNDC3B, FNIP2, FOXN1, FOXN3, FPR1, FSCN3, FUCA1, FUT8, FYB1, GABBR1, GANAB, GASK1B, GCA, GIMAP2, GIMAP7, GJA5, GJB4, GJC1, GJD2, GLCCI1, GLDC, GLRX, GMDS, GMFG, GNG7, GOLGA6L1, GPR160, GPR171, GPR183, GPR34, GPR52, GPR65, GPSM3, GPX7, GRAMD1A, GREB1L, GRK2, GUCY1B1, GYPC, GZMA, GZMB, GZMK, H1-10, HAS2, HCK, HCLS1, HDAC9, HEPH, HERPUD1, HID1, HLA-DOB, HLA-DQA1, HOMER2, HS3ST6, HSD11B1, HSH2D, HSP90B1, HSPA13, HSPB6, HSPG2, HYOU1, ICAM2, ICAM3, ID1, ID2, IDUA, IFI30, IFI35, IFNA1, IFNA17, IFNAR2, IFNL2, IGDCC4, IGF2, IGFBP4, IGH, IGLL5, IGSF9, IKBIP, IKZF1, IKZF3, IL10RA, IL16, IL1B, IL2RG, IL32, IL33R, IL7R, INHBA, INPP4A, IRAG2, IRF4, IRF7, IRF8, IRX4, ISG20, ITGA1, ITGA4, ITGA8, ITGA9, ITGAL, ITGAM, ITGB2, ITIH2, ITK, ITM2C, JAK3, JAML, JCHAIN, KATNA1, KCNA3, KCNN3, KCNS1, KDR, KIR2DL2, KIR2DL5A, KIR2DS2, KIR2DS5, KISS1R, KLC3, KLF12, KLF2, KLHL6, KLK10, KLRB1, KLRC4-KLRK1, KMO, KRT15, KRT16, KRT19, KRTAP4-12, KRTAP4-5, KRTCAP2, KYNU, LAD1, LAMB3, LAMP3, LANCL3, LAPTM5, LARP1B, LAT2, LAX1, LCE2B, LCK, LCP1, LCP2, LDAF1, LDB2, LGALS1, LGALS2, LGALS7, LHX6, LILRB2, LOXL1, LOXL2, LPXN, LRIF1, LRP4, LRRC15, LRRC25, LRRN3, LTB, LTB4R, LY6D, LY6G6C, LY9, LY96, LYN, LYZ, MAN1A1, MANEA, MAP1S, MAP3K8, MAPT, MAST1, MAT1A, MDK, MEDAG, MEF2C, MEI1, MERTK, MFNG, MGAT2, MGP, MICB, MINK1, MLKL, MLXIP, MME, MMP12, MMP13, MMP2, MMP7, MMP9, MNDA, MNT, MOGS, MPEG1, MPPED2, MRC1, MRPS2, MS4A1, MS4A4A, MS4A6A, MS4A7, MSI2, MSX2, MTDH, MTHFD2, MYCL, MYDGF, MYH14, MYL9, MYO1F, MYO1G, MZB1, NAA35, NAGLU, NBEAL2, NCF1, NCF2, NCF4, NCKAP1L, NCOR2, NECTIN4, NEDD9, NEFL, NEU1, NFIX, NFKB2, NICOL1, NID1, NID2, NKG7, NLRC3, NME4, NOL4L, NRCAM, NSF, NT5C1B-RDH14, NT5DC2, NUCB2, NUCKS1, NUDCD2, NUP210, ODAM, ODAPH, OLFM1, OLFML2B, OLFML3, OR7A5, P2RX4, P2RY1, P2RY13, P2RY8, PAG1, PALM2AKAP2, PAMR1, PAPSS2, PARM1, PAX5, PCDH17, PCED1B, PCOLCE, PCSK6, PDE4B, PDGFD, PDGFRB, PDIA4, PDK1, PDLIM2, PDZRN4, PECAM1, PGGHG, PI15, PIEZO1, PIK3AP1, PIK3CG, PIM2, PIP5K1B, PKHD1L1, PKN1, PKP1, PKP3, PLA1A, PLA2G2D, PLA2G4C, PLA2G7, PLAAT4, PLAT, PLCG2, PLEKHO1, PLPP5, PLXNB1, PLXNC1, PMEPA1, PMP22, PNOC, POM121L12, PPP1R13L, PPP1R16A, PPP1R16B, PRAG1, PRDM1, PRDX4, PRKAR2B, PRKCB, PRKCD, PROK2, PRSS8, PRTFDC1, PRXL2A, PSMB9, PSORS1C2, PTGDS, PTP4A3, PTPN22, PTPN7, PTPRB, PTPRC, PTPRCAP, PTPRF, PXDN, QPRT, RAB25, RAB30, RAB3IL1, RABAC1, RAC2, RAET1E, RAI14, RAPGEFL1, RARRES2, RASAL3, RASGRP3, RASSF2, RASSF4, RASSF6, RCSD1, RFLNB, RGCC, RGS1, RGS18, RGS2, RGS4, RGS5, RHBDD1, RHOBTB3, RHOH, RIPOR2, RNASE1, RNASE6, RNASET2, RNF135, RNF157, RNF166, RPN1, RPN2, RRBP1, RUNX1T1, RUNX2, RUNX3, S1PR3, SAA1, SACK1G, SAMSN1, SASH3, SATB2, SCAMP5, SCARA5, SCNN1B, SDF2L1, SEC11C, SEC14L1, SEC24A, SEC62, SEL1L, SEL1L3, SELE, SELENOM, SELENOS, SELL, SELP, SELPLG, SEMA6D, SEPTIN1, SEPTIN6, SERPINA1, SERPINB7, SERPINB9, SERPINH1, SERPINI1, SFMBT2, SFRP4, SHANK3, SIDT1, SIRPB1, SKAP2, SLA, SLAMF6, SLAMF7, SLAMF8, SLC12A8, SLC15A2, SLC17A9, SLC1A1, SLC2A10, SLC2A3, SLC2A6, SLC38A10, SLC39A2, SLC39A7, SLC39A8, SLC40A1, SLC4A11, SLC4A8, SLC7A11, SLC7A5, SLC7A7, SLFN11, SLURP1, SMAP2, SMARCA4, SMCP, SMPDL3B, SNRNP40, SNX10, SOCS1, SOCS3, SPAG4, SPATA31D1, SPATS2, SPCS3, SPI1, SRGN, SRM, SSPN, SSR3, SSR4, ST3GAL1, ST6GAL1, ST6GALNAC4, ST8SIA4, STAP1, STAT4, STK17B, STON1, STOX2, STT3A, STX19, SULF1, SYNE1, SYNE3, TAGAP, TAGLN, TAPBP, TAPBPL, TARP, TBC1D10C, TBC1D9, TBCEL, TBXAS1, TCIM, TCIRG1, TDO2, TENT5C, TFPI, TGM2, TGM5, TGM7, TGS1, THEMIS2, THSD7A, THY1, TIE1, TIMP1, TLCD3A, TLCD4, TLR1, TLR10, TLR8, TLR9, TMC8, TMED5, TMEM119, TMEM140, TMEM156, TMEM176A, TMEM176B, TMEM263, TMEM267, TMEM47, TMEM71, TMEM79, TMPRSS2, TMT1B, TMTC1, TNFAIP6, TNFRSF17, TNFRSF1B, TNFSF13, TNFSF13B, TNS3, TOR3A, TOX, TP53INP1, TPM1, TRAF5, TRAM2, TRIB1, TSC22D3, TTBK1, TUBB3, TUSC3, TXNDC11, TXNDC15, TYROBP, UAP1, UBE2J1, UCMA, UCP2, UGT2B17, USH1C, VAMP1, VANGL2, VCAM1, VCAN, VNN1, VNN2, VOPP1, VPS13C, VWA3A, VWF, WARS1, WDR45, WDSUB1, WFS1, WIPF1, XBP1, XCL1, XDH, ZBP1, ZBTB38, ZBTB7A, ZC3H12D, ZDHHC2, ZFP92, ZNF165, ZNF169, ZNF215, ZNF275, ZNF281, ZNF3, ZNF462, ZNF512B, ZNRD2, ZNRF3

Column: mmc2.csv--OSCC_UP
Genes (1048): ABCA12, ABCA13, ABCC4, ABCG1, ABL2, ACKR3, ACOT7, ACOT9, ACP5, ACTN1, ACVR1, ADA, ADAM12, ADAM8, ADAMDEC1, ADAMTS12, ADAMTS2, ADAP2, ADCY3, ADGRE2, ADGRV1, ADM, ADORA2B, ADTRP, AEBP1, AFAP1L1, AFAP1L2, AGRN, AGTRAP, AHR, AIM2, AJUBA, AKR1B1, AKR1B10, ALDH1L2, ALOX12B, AMIGO2, ANGPT2, ANGPTL2, ANLN, ANO1, ANOS1, ANPEP, ANTXR1, APBB2, APMAP, APOBEC3A, APOBEC3B, APOC1, APOE, APOL1, APOL2, APOL4, APP, AQP9, ARHGAP8, ARPC1B, ARRB2, ARRDC4, ARSJ, ARTN, ASAP1, ASPN, ASPRV1, ASTN2, ATF3, ATP13A3, ATP1B3, ATP2C1, ATP6V1C1, AURKA, B3GALT6, BAG2, BAK1, BASP1, BATF2, BAX, BCAT1, BCL11B, BCL2A1, BGN, BICD1, BID, BIRC3, BIRC5, BLM, BMAL1, BMP1, BMP2, BMPR1B, BNC1, BOP1, BPIFC, BSG, BST2, BTG1, BTG3, BUB1, C11orf24, C11orf96, C12orf75, C18orf54, C1QA, C1QB, C1QC, C1QTNF5, C1QTNF6, C3AR1, C3orf52, C5AR1, C6orf141, CA2, CACNA2D3, CALB1, CALD1, CALHM6, CALU, CARD10, CARD18, CASK, CAV1, CAV2, CAVIN3, CBLB, CCDC102B, CCDC71L, CCDC86, CCL11, CCL13, CCL18, CCL2, CCL20, CCL3, CCL4, CCL5, CCL8, CCM2, CCN1, CCN2, CCN4, CCN6, CCNA1, CCNE2, CCR1, CCR7, CD109, CD14, CD163, CD274, CD276, CD300A, CD38, CD53, CD69, CD80, CD86, CDC20, CDC25B, CDC42EP3, CDC45, CDC6, CDCA5, CDCA8, CDH11, CDH3, CDK14, CDK4, CDK6, CDKN1A, CDKN2A, CDKN3, CDSN, CDYL2, CEBPB, CEBPD, CEMIP, CEMIP2, CENPI, CENPN, CEP55, CERCAM, CFAP251, CFB, CHEK1, CHI3L1, CHN1, CHPF2, CHST11, CHST15, CHST2, CHST3, CHSY1, CHSY3, CKAP2, CKAP2L, CKS1B, CLEC11A, CLEC2B, CLEC4A, CLEC4E, CLEC7A, CLIC4, CLMP, CLSTN1, CMPK2, CNTNAP2, COL10A1, COL11A1, COL12A1, COL13A1, COL16A1, COL17A1, COL18A1, COL1A1, COL1A2, COL22A1, COL27A1, COL3A1, COL4A1, COL4A2, COL4A5, COL4A6, COL5A1, COL5A2, COL5A3, COL6A1, COL6A2, COL6A3, COL7A1, COL8A1, COL8A2, COLGALT1, COMP, COPZ2, COTL1, CPA3, CPXM1, CREM, CRISPLD2, CSAG2, CSGALNACT2, CSPG4, CST1, CST7, CTHRC1, CTLA4, CTSC, CTSK, CTSL, CTSV, CTSZ, CXCL1, CXCL10, CXCL11, CXCL13, CXCL14, CXCL16, CXCL2, CXCL3, CXCL5, CXCL6, CXCL8, CXCL9, CXCR4, CYP24A1, CYP26B1, CYP27B1, CYP27C1, CYTIP, DACT1, DCBLD1, DCBLD2, DDIT4, DDX60, DDX60L, DEFB4A, DEPDC1B, DERL3, DHRSX, DIPK1A, DKK1, DKK3, DLX5, DNAH17, DNAH5, DNMT3B, DPY19L1, DRAM1, DRC11, DRC9, DSC1, DSE, DSG2, DST, DTL, DTX3L, DUSP6, DZIP1, E2F3, E2F7, ECE2, ECT2, EDIL3, EDNRA, EGFL6, EGLN3, EGR3, EHD2, EIF2AK2, EIF5A2, ELAVL2, ELF4, EMC1, EMILIN1, EMILIN2, EML1, EN1, ENAH, ENG, ENO2, ENPEP, EPB41L4B, EPHB2, EPHB4, EPPK1, EPSTI1, ERF, ERRFI1, ERVMER34-1, EVA1A, EXO1, EXT1, EXT2, F2R, F2RL1, F2RL2, FADD, FADS1, FAM20C, FAM43A, FAM89A, FAP, FARP1, FAT1, FBLIM1, FBN2, FBXO2, FBXO45, FBXO6, FCER1G, FCGR1A, FCGR2A, FCGR2C, FCGR3A, FCGR3B, FCRL5, FERMT1, FEZ1, FGD6, FHOD3, FJX1, FKBP14, FKBP5, FLG2, FLNA, FLRT3, FMNL2, FN1, FNDC1, FNDC3B, FOS, FOSB, FOSL1, FOXD1, FOXM1, FOXQ1, FPR1, FPR2, FPR3, FSCN1, FST, FSTL3, FUT8, FXYD5, FYB1, FZD2, FZD6, G0S2, GABBR1, GALNS, GALNT10, GALNT18, GALNT2, GALNT6, GAS1, GASK1B, GATA3, GBP1, GBP5, GEM, GFPT2, GINS1, GINS4, GJA1, GJC1, GLI3, GLIPR1, GLIS3, GLS, GNA12, GNAI1, GNB4, GNLY, GPC6, GPNMB, GPR153, GPR161, GPR171, GPR176, GPR183, GPR39, GPR68, GPX7, GPX8, GRAMD1A, GREM1, GSDME, GTSF1, GUCY1B1, GZMA, GZMB, H2AC18, H2BC12, H2BC12L, H3C1, HAPLN3, HAS2, HAS3, HAVCR2, HCK, HCLS1, HDGFL3, HENMT1, HEPH, HERC5, HEYL, HLA-A, HLA-B, HLA-F, HMGA2, HMGB3, HOMER3, HORMAD1, HOXB7, HOXC10, HOXC6, HOXD10, HOXD11, HSD17B6, HSPA2, HSPH1, HTRA1, HTRA3, ICAM1, ID3, IDO1, IFI16, IFI27, IFI30, IFI35, IFI44, IFI44L, IFI6, IFIH1, IFIT1, IFIT2, IFIT3, IFITM1, IFITM2, IFITM3, IFNGR1, IGF2BP2, IGF2BP3, IGFBP3, IGFBP7, IGFL2, IGK, IGLL5, IGSF6, IKBIP, IL11, IL12RB2, IL15RA, IL1B, IL24, IL2RB, IL32, IL33R, IL36G, IL6, IL7R, INHBA, IQCJ-SCHIP1, IQGAP3, IRF7, IRF9, IRS1, IRX2, IRX4, ISG15, ISG20, ITGA1, ITGA3, ITGA4, ITGA5, ITGA6, ITGAV, ITGB1, ITGB2, ITGB4, ITGB6, ITM2C, ITPR3, ITPRID2, IVNS1ABP, JAG2, JAK3, JUP, KANK4, KCND3, KCNJ15, KDELR3, KHDC1L, KIF14, KIF18A, KIF23, KIF26B, KIF2C, KIF4A, KIRREL1, KLF10, KLF7, KLHDC7B, KLHL5, KLHL6, KLRC1, KNSTRN, KRT1, KRT14, KRT16, KRT6B, KRT75, KRTDAP, KYNU, LAIR1, LAMA1, LAMA3, LAMB1, LAMB3, LAMC1, LAMC2, LAMP3, LAMP5, LAPTM4B, LARP6, LAYN, LBH, LCE2B, LCE3D, LCK, LCP2, LEMD1, LGALS1, LGALS3BP, LHFPL2, LIMA1, LIPG, LMNB2, LOC100533997, LOX, LOXL1, LOXL2, LPAR3, LPCAT1, LPXN, LRP12, LRP8, LRRC15, LRRC8D, LRRC8E, LTBP1, LTBP2, LUM, LURAP1L, LY6E, LY6K, LY96, MACF1, MAD2L2, MAGEA11, MAGEA12, MAGEA3, MAGEA4, MAGEA6, MAGED4, MAP7D1, MARCKSL1, MARVELD1, MB21D2, MCM10, MCM2, MDK, MELK, MELTF, MERTK, MEST, MET, MEX3D, MFAP2, MFHAS1, MICAL2, MICB, MINPP1, MLF1, MLLT11, MMD, MMP1, MMP10, MMP11, MMP12, MMP13, MMP14, MMP19, MMP2, MMP3, MMP7, MMP9, MNDA, MRPS17, MS4A7, MSANTD3, MSANTD3-TMEFF1, MSN, MSR1, MSRB1, MT2A, MTCL1, MTHFD2, MUCL1, MX1, MX2, MXRA5, MXRA8, MYBL2, MYC, MYH10, MYH9, MYO10, MYO1B, MYO5A, MZB1, NANOS1, NAV1, NBPF20, NCAPH, NCF2, NDE1, NDRG1, NEFL, NEK2, NEK6, NELL2, NETO2, NEU1, NFE2L3, NFIL3, NICOL1, NID1, NID2, NINJ2, NLRC5, NMB, NOX4, NPNT, NPTX2, NR4A3, NRCAM, NREP, NRIP1, NRIP3, NRP2, NTS, NUAK1, NUDCD1, NUDT11, OAS2, OAS3, OASL, ODC1, OIP5, OLFML2B, OLR1, OSGIN2, OSMR, P3H1, P3H2, P3H4, P4HA1, PAG1, PANX1, PAPLN, PAPPA, PARP12, PARP14, PARP9, PCDH17, PCDH7, PCDHB14, PCOLCE, PDE4B, PDE7A, PDGFA, PDGFC, PDGFRB, PDIA4, PDLIM7, PDPN, PFN2, PGBD5, PGM2L1, PHC2, PHLDB2, PI15, PI3, PIK3CD, PILRA, PIM2, PLA2G7, PLAT, PLAU, PLAUR, PLEC, PLEK2, PLK1, PLOD1, PLOD2, PLOD3, PLPP4, PLXNA1, PLXNC1, PMEPA1, PNLIPRP3, POGLUT2, POMGNT1, POPDC3, POSTN, PPFIA1, PPP1R14C, PPP1R18, PPP4R4, PRAF2, PRIM2, PRNP, PROCR, PRPF4, PRR5, PRR5L, PRR9, PRSS23, PRTFDC1, PRXL2C, PSMB2, PSMB8, PSMB9, PSTPIP2, PTGFRN, PTGS2, PTHLH, PTK2, PTK7, PTPRK, PTPRZ1, PTX3, PXDN, PXN, PXYLP1, RAB20, RAB23, RAB29, RAB31, RAB32, RAC2, RAD51AP1, RAI14, RASGEF1A, RASSF8, RBBP8, RBP1, RCAN1, RCN3, RDH10, RELB, RFC4, RFLNB, RGS1, RGS20, RGS3, RGS4, RHEX, RHOB, RHOBTB1, RHOBTB3, RHOC, RHOH, RIGI, RIMS3, RIN2, RIPK2, RIPOR3, RNASEH2A, RNF19B, RNF213, RNF217, RPL39L, RPS6KA1, RPS6KC1, RSAD2, RSRC1, RTKN, RTP4, RUNX2, RUNX3, RUVBL1, S100A7, S100A7A, S1PR5, SAA1, SACK1A, SAMSN1, SATB2, SCD5, SCG2, SCG5, SCO2, SCRN1, SDK2, SELL, SEMA3C, SERPINA1, SERPINA3, SERPINB4, SERPINE1, SERPINE2, SERPINH1, SFMBT2, SFRP2, SFRP4, SFXN3, SGPP2, SH2D5, SH3PXD2B, SH3TC1, SHC1, SHCBP1, SHISA2, SHISAL1, SHOX2, SIGLEC10, SIK1, SIRPA, SIX4, SKIL, SLA, SLAMF7, SLAMF8, SLC11A1, SLC15A3, SLC16A1, SLC16A10, SLC20A1, SLC25A32, SLC28A3, SLC29A1, SLC2A1, SLC2A14, SLC2A3, SLC38A5, SLC38A6, SLC39A14, SLC39A4, SLC39A6, SLC3A2, SLC44A1, SLC6A14, SLC6A15, SLC75A1, SLC7A11, SLC7A7, SLC7A8, SLCO1B3, SLFN11, SMAD7, SMIM3, SMOX, SMTN, SMYD3, SNAI2, SNAPC1, SNCAIP, SNX10, SOCS1, SOCS3, SOX11, SOX4, SP110, SPAG4, SPARC, SPINK6, SPOCK1, SPON1, SPP1, SPRED1, SPRR2G, SPRY4, SRGN, STARD3NL, STARD4, STAT1, STAT2, STAT4, STC1, STC2, STEAP1, STEAP1B, STEAP2, STK17A, STK3, STON1, STON2, STRIP2, STX2, SUGCT, SULF1, SULT1E1, SYNPO, TAP1, TCP11L1, TDO2, TEAD2, TEAD4, TENM2, TENM3, TFEC, TFRC, TGFB1, TGFB1I1, TGFB2, TGFB3, TGFBI, TGIF1, TGM2, THBD, THBS1, THBS2, THEMIS2, THY1, TIMP1, TK1, TLR2, TLR8, TMEM132A, TMEM138, TMEM158, TMEM184B, TMEM185B, TMEM200A, TMEM263, TMEM44, TMEM45A, TNC, TNFAIP3, TNFAIP6, TNFRSF10B, TNFRSF10D, TNFRSF12A, TNFRSF18, TNFRSF9, TNFSF13B, TNFSF4, TNS4, TP63, TPBG, TPM1, TPSAB1, TPSB2, TPST1, TPX2, TRAM2, TREM1, TREM2, TRIB2, TRIM22, TRIO, TRIP13, TSHZ3, TTC7B, TTPAL, TTYH3, TUSC3, TWIST2, TXNRD1, TYMP, TYROBP, UBASH3B, UBE2C, UBE2L6, UBE2S, UBE2T, UCHL1, UHRF1, USB1, USP18, VANGL2, VAV2, VCAN, VEGFC, VGLL3, VMP1, VNN1, VOPP1, WARS1, WDHD1, WDR53, WDR54, WDR72, WFDC12, WFDC5, WNT2, XAF1, XCL1, XPR1, YWHAH, ZIC2, ZNF114, ZNF281, ZNF469, ZNF532, ZNF697
